Paper: PMC6627235 (part 1 of 2)
Source: Rummagene, which extracts columns of genes from supplementary tables. Genes are given as human symbols even where the study used another organism, and not in the table's order.

Column: EMBJ-38-e101082-s006.xlsx-Centrosomal_proteins-Protein_symbol
Caption: in our filtered dataset and CS‐WT (nomenclature as in Fig 2A; Fig EV6 and **Table EV4**)  Table EV4  Click here for additional data file
Genes (68): ALMS1, C2CD3, CCDC15, CCDC61, CCDC77, CCP110, CDK5RAP2, CEP120, CEP128, CEP131, CEP135, CEP152, CEP164, CEP170, CEP192, CEP20, CEP250, CEP290, CEP295, CEP350, CEP41, CEP55, CEP57, CEP63, CEP68, CEP70, CEP76, CEP78, CEP83, CEP85, CEP89, CEP97, CETN2, CETN3, CNTRL, CPAP, CROCC, CSPP1, FAM161A, HYLS1, KIAA0586, LRRC45, MZT1, MZT2B, NEK2, NIN, ODF2, ODF2L, OFD1, PCM1, PCNT, PLK4, POC1A, POC1B, POC5, RTTN, SASS6, SDCCAG8, SPICE1, SSNA1, STIL, TBC1D31, TUBG1, TUBGCP2, TUBGCP3, TUBGCP4, TUBGCP5, TUBGCP6

Column: EMBJ-38-e101082-s003.xlsx-CS-WT-Protein_symbol
Caption: CS‐WT, CS‐STIL and CS‐CEP152 proteomes hereafter where CS stands for centriolar satellite; Fig 2C, **Table EV1**  Table EV1  Click here for additional data file
Genes (182): AACS, ACAD11, ACLY, ACTR1A, AKAP9, ALMS1, AQP2, ATP5F1A, ATP5F1B, ATP5F1C, BBS2, BBS4, BBS7, BBS9, BICD2, BTBD1, CAPZA1, CAPZB, CBY1, CCDC14, CCDC177, CCDC18, CCDC61, CCDC66, CCDC77, CCP110, CDK1, CDK5RAP2, CENPE, CEP112, CEP120, CEP128, CEP131, CEP135, CEP162, CEP170, CEP192, CEP20, CEP250, CEP290, CEP41, CEP43, CEP44, CEP57, CEP63, CEP70, CEP76, CEP78, CEP85L, CEP95, CEP97, CETN1, CETN2, CLASP1, CLASP2, CLIP1, CNTRL, COPS4, CPAP, CUL3, CYLD, DCTN1, DCTN2, DCTN4, DEPDC1, DGKD, DNAJC13, DYNC1H1, DYNC1I2, DYNC1LI1, DZIP1, EDC4, EEF2, EPB41, ETFA, EXOC7, FAM184A, FCHSD1, FLII, GCC1, HADHA, HAUS1, HAUS2, HAUS6, HAUS8, HERC2, HMMR, HOOK3, HSP90B1, HSPA1A, HSPA8, IFT74, IMMT, KIAA1328, KIF14, KIF18A, KIF23, KIF2C, KIFC1, KLHL7, KTN1, LACTB, LDHA, LMNB2, LONP1, LRPPRC, LRRCC1, LYST, MAP2, MAP7D1, MIB1, MMP9, MYCBP2, MYH9, NAP1L1, NEK2, NPM1, NUCLEOLIN, NUF2, ODF2, OFD1, P4HB, PAFAH1B1, PCM1, PCNT, PFKP, PGAM5, PIBF1, POC1A, POC1B, PPFIBP1, PPP2R3B, PPP2R3C, PRC1, PRKACB, PRKAR2A, PSMD1, PSMD11, PSMD2, RACGAP1, RAE1, RASAL3, RBM14, REL, SAXO6, SDCCAG8, SETDB1, SLMAP, SPICE1, SPRYD3, SSBP1, SSX2IP, STK4, STRN3, TBC1D31, TIMM10B, TIMM8A, TPTE2, TPX2, TRAFD1, TRIM37, TRIM41, TTC8, TTLL5, TUBA3E, TUBA4B, TUBD1, TUBG1, TUBGCP2, TUBGCP3, TUBGCP4, UBA52, UBAP2L, UBB, USP9X, WDR37, WDR47, YEATS2, YWHAE, YWHAQ, ZBTB21, ZBTB34

Column: EMBJ-38-e101082-s003.xlsx-CS-WT-Hs_orthologue
Caption: CS‐WT, CS‐STIL and CS‐CEP152 proteomes hereafter where CS stands for centriolar satellite; Fig 2C, **Table EV1**  Table EV1  Click here for additional data file
Genes (190): AACS, ACAD11, ACAP1, ACLY, ACOT8, ACTR1A, AHI1, AKAP9, AKNA, ALMS1, AQP2, ATP5F1A, ATP5F1C, BBS2, BBS4, BBS7, BBS9, BICD2, BTBD1, C2CD3, CAPZA1, CAPZB, CBY1, CCDC14, CCDC15, CCDC177, CCDC18, CCDC61, CCDC66, CCDC77, CCP110, CDK1, CDK5RAP2, CENPE, CEP112, CEP120, CEP128, CEP131, CEP135, CEP15, CEP162, CEP170, CEP192, CEP20, CEP250, CEP290, CEP350, CEP41, CEP43, CEP44, CEP57, CEP70, CEP76, CEP78, CEP85L, CEP89, CEP95, CEP97, CIBAR1, CKAP4, CLASP1, CLASP2, CNTRL, COPS4, CPAP, CUL3, CYLD, DCTN1, DCTN2, DCTN4, DEPDC1, DGKD, DNAJA3, DNAJC13, DYNC1H1, DYNC1I2, DYNC1LI1, DZIP1, EDC4, EPB41, ETFA, EXOC7, FAM184A, FCHSD1, FLII, GCC1, HADHA, HADHB, HAUS1, HAUS2, HAUS3, HAUS6, HAUS8, HERC2, HMMR, HOOK3, HSPA2, HSPA8, IFT74, IMMT, KIAA0586, KIAA0753, KIAA1328, KIF14, KIF18A, KIF23, KIF2C, KIF7, KIFC1, LACTB, LMNB2, LONP1, LRPPRC, LRRCC1, LYST, MAP2, MAP7D1, MIB1, MKI67, MMP9, MPHOSPH9, MYCBP2, NAP1L1, NEK2, NIN, NPM1, NUF2, ODF2, OFD1, PAFAH1B1, PCM1, PCNT, PFKP, PGAM5, PIBF1, POC1A, POC1B, POC5, PPFIBP1, PPP2R3B, PPP2R3C, PRC1, PRKACB, PRKAR2A, PSMD11, PSMD2, RACGAP1, RAE1, RASAL3, RBM14, SAV1, SAXO6, SDCCAG8, SETDB1, SLMAP, SPICE1, SPRYD3, SSBP1, SSX2IP, STRN3, TBC1D31, TEDC1, TIMM10B, TIMM8A, TPX2, TRAF3IP3, TRAFD1, TRIM37, TTC8, TTLL5, TUBA4B, TUBA8, TUBB3, TUBB6, TUBD1, TUBGCP2, TUBGCP3, TUBGCP4, UBA52, UBAP2L, UBC, VCP, WDR37, WDR47, WDR90, YEATS2, YWHAE, YWHAQ, ZBTB21, ZBTB34

Column: EMBJ-38-e101082-s003.xlsx-CS-WT-Hs_orthologue_ensembl
Caption: CS‐WT, CS‐STIL and CS‐CEP152 proteomes hereafter where CS stands for centriolar satellite; Fig 2C, **Table EV1**  Table EV1  Click here for additional data file
Genes (191): AACS, ACAD11, ACAP1, ACLY, ACOT8, ACTR1A, AHI1, AKAP9, AKNA, ALMS1, AQP2, ATP5F1A, ATP5F1C, BBS2, BBS4, BBS7, BBS9, BICD2, BTBD1, C2CD3, CAPZA1, CAPZB, CBY1, CCDC14, CCDC15, CCDC177, CCDC18, CCDC61, CCDC66, CCDC77, CCP110, CDK1, CDK5RAP2, CENPE, CEP112, CEP120, CEP128, CEP131, CEP135, CEP15, CEP162, CEP170, CEP192, CEP20, CEP250, CEP290, CEP350, CEP41, CEP43, CEP44, CEP57, CEP70, CEP76, CEP78, CEP85L, CEP89, CEP95, CEP97, CIBAR1, CKAP4, CLASP1, CLASP2, CNTRL, COPS4, CPAP, CUL3, CYLD, DCTN1, DCTN2, DCTN4, DEPDC1, DGKD, DNAJA3, DNAJC13, DYNC1H1, DYNC1I2, DYNC1LI1, DZIP1, EDC4, EPB41, ETFA, EXOC7, FAM184A, FCHSD1, FLII, GCC1, HADHA, HADHB, HAUS1, HAUS2, HAUS3, HAUS6, HAUS8, HERC2, HMMR, HOOK3, HSPA2, HSPA8, IFT74, IMMT, KIAA0586, KIAA0753, KIAA1328, KIF14, KIF18A, KIF23, KIF2C, KIF7, KIFC1, LACTB, LMNB2, LONP1, LRPPRC, LRRCC1, LYST, MAP2, MAP7D1, MARCHF7, MIB1, MKI67, MMP9, MPHOSPH9, MYCBP2, NAP1L1, NEK2, NIN, NPM1, NUF2, ODF2, OFD1, PAFAH1B1, PCM1, PCNT, PFKP, PGAM5, PIBF1, POC1A, POC1B, POC5, PPFIBP1, PPP2R3B, PPP2R3C, PRC1, PRKACB, PRKAR2A, PSMD11, PSMD2, RACGAP1, RAE1, RASAL3, RBM14, SAV1, SAXO6, SDCCAG8, SETDB1, SLMAP, SPICE1, SPRYD3, SSBP1, SSX2IP, STRN3, TBC1D31, TEDC1, TIMM10B, TIMM8A, TPX2, TRAF3IP3, TRAFD1, TRIM37, TTC8, TTLL5, TUBA4B, TUBA8, TUBB3, TUBB6, TUBD1, TUBGCP2, TUBGCP3, TUBGCP4, UBA52, UBAP2L, UBC, VCP, WDR37, WDR47, WDR90, YEATS2, YWHAE, YWHAQ, ZBTB21, ZBTB34

Column: EMBJ-38-e101082-s003.xlsx-CS-STIL-Protein_symbol
Caption: CS‐WT, CS‐STIL and CS‐CEP152 proteomes hereafter where CS stands for centriolar satellite; Fig 2C, **Table EV1**  Table EV1  Click here for additional data file
Genes (295): ACAD11, ACADSB, ACLY, ACTG1, ACTR10, ACTR1A, ADNP, AGK, AICDA, AKAP9, AKTIP, ALMS1, ANKRD26, ARFGAP2, ARHGAP45, ASPM, ATAD3A, ATP2A2, ATP5F1C, ATP5MF, ATP5PB, BBIP1, BBS2, BBS4, BBS5, BBS7, BBS9, BCLAF3, BICD2, BTBD1, CAPZA1, CAPZA2, CAPZB, CBY1, CCDC14, CCDC177, CCDC18, CCDC6, CCDC61, CCDC66, CCDC77, CCDC88A, CCNB2, CCNDBP1, CCP110, CDK1, CDK5RAP2, CDR2, CENPE, CENPF, CEP112, CEP120, CEP128, CEP131, CEP135, CEP162, CEP170, CEP192, CEP20, CEP250, CEP290, CEP43, CEP57, CEP63, CEP70, CEP76, CEP78, CEP85, CEP85L, CEP95, CEP97, CETN1, CETN2, CHCHD3, CHMP4B, CHST13, CLASP1, CLASP2, CLIP1, CNTRL, COPS4, CPAP, CSNK1D, CSNK1E, CSNK2A1, CUL1, CUL3, DCTN1, DCTN2, DCTN3, DCTN4, DCTN5, DCTN6, DEPDC1, DGKD, DNAJC13, DYNC1H1, DYNC1I2, DYNC1LI1, DYNC1LI2, DYNLL2, DYNLRB1, DYNLT1, DZIP1, EDC4, EEF2, EIF2S3, EIF4A2, EIF4G2, EPB41, ETFA, EXOC7, FAM184A, FCHSD1, FKBP15, FXR1, GCC1, HADHA, HAUS1, HAUS2, HAUS6, HAUS8, HERC2, HMMR, HOOK1, HOOK3, HSD17B12, HSD17B4, HSP90AA1, HSP90AB1, HSPA1A, HSPA8, IFFO2, IFT20, IFT74, ILF2, ILK, IMMT, KCTD20, KIAA1328, KIF14, KIF18A, KIF2C, KLHL7, KPNA2, KTN1, LACTB, LARP1, LMNB2, LRRC45, LRRCC1, LRRFIP2, MAD1L1, MAP2, MAPK6, MBIP, MCRS1, MGST3, MIB1, MMP9, MRPL41, MTHFD1L, MYCBP2, MYH10, MYH9, MYL6, MZT1, MZT2B, N4BP3, NAP1L1, NDC80, NDE1, NEK2, NPHP1, NPM1, NPM3, NUF2, NUMA1, ODF2, OFD1, P4HA1, P4HB, PAFAH1B1, PCM1, PCNT, PDIA6, PFKP, PGAM5, PIBF1, PIP4K2A, PLK1, PLK4, POC1A, POC1B, PPFIBP1, PPP2R3C, PRC1, PRDX1, PRKACB, PRKAR2A, PSMB5, PSMC3, PSMC5, PSMD1, PSMD11, PSMD13, PSMD2, PSMD3, PSMD4, PSMD6, RAB6A, RACGAP1, RAE1, RASAL3, RBM14, RBX1, RCN2, REL, RPL10A, RPL13, RPL23A, RPL27A, RPL30, RPL31, RPL5, RPN2, RPS12, RPS26, RPS28, RPS8, RSU1, SACK1D, SAXO6, SDCCAG8, SETDB1, SKP1, SLC25A13, SLC25A6, SLMAP, SNAP29, SPICE1, SPRYD3, SRSF1, SSBP1, SSNA1, SSX2IP, STK3, STK4, STRN3, STX8, SYNCRIP, TBC1D15, TBC1D31, TBCCD1, TBL3, TIMM10, TIMM10B, TIMM23, TIMM9, TPGS1, TPTE2, TPX2, TRAFD1, TRIM37, TRIM41, TRMT10C, TTC8, TTLL5, TUBA3E, TUBA4B, TUBD1, TUBE1, TUBGCP2, TUBGCP3, TUBGCP4, UBA52, UBB, USP9X, UXS1, VAMP3, VTI1B, WDR37, WDR47, WRAP73, YBX1, YEATS2, YME1L1, YWHAB, YWHAE, YWHAG, YWHAH, YWHAQ, YWHAZ, ZBTB21, ZBTB48

Column: EMBJ-38-e101082-s003.xlsx-CS-STIL-Hs_orthologue
Caption: CS‐WT, CS‐STIL and CS‐CEP152 proteomes hereafter where CS stands for centriolar satellite; Fig 2C, **Table EV1**  Table EV1  Click here for additional data file
Genes (299): ACAD11, ACADSB, ACAP1, ACLY, ACOT8, ACTR10, ACTR1A, ADNP, AGK, AHI1, AICDA, AKAP9, AKNA, AKTIP, ALMS1, ARFGAP2, ARHGAP45, ASPM, ATP5F1C, ATP5F1D, ATP5ME, ATP5MF, ATP5PB, BBS2, BBS4, BBS7, BBS9, BCLAF3, BICD2, BTBD1, C2CD3, CAPZA1, CAPZA2, CAPZB, CBY1, CCDC14, CCDC15, CCDC177, CCDC18, CCDC6, CCDC61, CCDC66, CCDC77, CCDC88A, CCNB2, CCNDBP1, CCP110, CDK1, CDK5RAP2, CENPE, CENPF, CEP112, CEP120, CEP128, CEP131, CEP135, CEP15, CEP162, CEP170, CEP192, CEP20, CEP250, CEP290, CEP350, CEP43, CEP57, CEP70, CEP76, CEP78, CEP85, CEP85L, CEP89, CEP95, CEP97, CETN3, CHCHD3, CHMP4B, CHST13, CIBAR1, CKAP4, CLASP1, CLASP2, CNTRL, COPS4, COX5A, CPAP, CPS1, CSNK1D, CSNK1E, CSPP1, CUL1, CUL3, DCTN1, DCTN2, DCTN3, DCTN4, DCTN5, DCTN6, DEPDC1, DGKD, DNAJC13, DYNC1H1, DYNC1I2, DYNC1LI1, DYNC1LI2, DYNLL2, DYNLRB1, DYNLT1, DZIP1, EDC4, EIF4A1, EIF4G2, EPB41, ETFA, EXOC7, FAM184A, FBXO45, FCHSD1, FKBP15, FUT7, FXR1, GCC1, HADHA, HADHB, HAUS1, HAUS2, HAUS3, HAUS6, HAUS8, HERC2, HMMR, HOOK3, HSD17B12, HSD17B4, HSPA2, HSPA8, IFT20, IFT74, ILF2, ILK, IMMT, IQGAP3, IQSEC1, KCTD20, KEAP1, KIAA0586, KIAA0753, KIAA1328, KIF14, KIF18A, KIF2C, KIF7, KPNA2, KPNB1, LACTB, LARP1, LMNB2, LRRCC1, LRRFIP2, MAD1L1, MAP2, MAPK6, MBIP, MCRS1, MGST3, MIB1, MMP9, MPHOSPH9, MRPL41, MTHFD1L, MYCBP2, MYH10, MYL6, MZT1, NAP1L1, NDC80, NDE1, NEK2, NIN, NPHP1, NPHP4, NPM1, NPM3, NUF2, NUMA1, OFD1, P4HA1, PAFAH1B1, PCM1, PCNT, PDE4DIP, PDIA6, PFKP, PGAM5, PIBF1, PLK1, PLK4, PNKD, POC1A, POC1B, POC5, PPFIBP1, PPP2R1A, PPP2R3C, PRC1, PRDX1, PRDX3, PRKACB, PRKAR2A, PSMC3, PSMC5, PSMD11, PSMD13, PSMD2, PSMD3, PSMD4, PSMD6, RACGAP1, RAE1, RASAL3, RBBP8NL, RBM14, RBX1, RCN2, RPGRIP1L, RPL10A, RPL13, RPL23A, RPL27A, RPL30, RPL31, RPL5, RPN2, RPS11, RPS12, RPS26, RPS28, RPS8, RSU1, SACK1D, SAV1, SAXO6, SDCCAG8, SETDB1, SLC25A13, SLMAP, SNAP29, SPICE1, SPRYD3, SSBP1, SSNA1, SSX2IP, STK3, STK4, STRN3, STX8, SYNCRIP, TBC1D15, TBC1D31, TBCCD1, TBL3, TEDC1, TIMM10, TIMM10B, TIMM9, TPGS1, TPX2, TRAF3IP3, TRAFD1, TRIM37, TRMT10C, TTC8, TTLL5, TUBA4B, TUBB3, TUBD1, TUBE1, TUBGCP2, TUBGCP3, TUBGCP4, UBA52, UBC, UXS1, VAMP3, VCP, VTI1B, WDR37, WDR47, WDR90, WRAP73, YEATS2, YME1L1, YWHAB, YWHAE, YWHAH, YWHAQ, YWHAZ, ZBTB21, ZBTB48

Column: EMBJ-38-e101082-s003.xlsx-CS-STIL-Hs_orthologue_ensembl
Caption: CS‐WT, CS‐STIL and CS‐CEP152 proteomes hereafter where CS stands for centriolar satellite; Fig 2C, **Table EV1**  Table EV1  Click here for additional data file
Genes (300): ACAD11, ACADSB, ACAP1, ACLY, ACOT8, ACTR10, ACTR1A, ADNP, AGK, AHI1, AICDA, AKAP9, AKNA, AKTIP, ALMS1, ARFGAP2, ARHGAP45, ASPM, ATP5F1C, ATP5F1D, ATP5ME, ATP5MF, ATP5PB, BBS2, BBS4, BBS7, BBS9, BCLAF3, BICD2, BTBD1, C2CD3, CAPZA1, CAPZA2, CAPZB, CBY1, CCDC14, CCDC15, CCDC177, CCDC18, CCDC6, CCDC61, CCDC66, CCDC77, CCDC88A, CCNB2, CCNDBP1, CCP110, CDK1, CDK5RAP2, CENPE, CENPF, CEP112, CEP120, CEP128, CEP131, CEP135, CEP15, CEP162, CEP170, CEP192, CEP20, CEP250, CEP290, CEP350, CEP43, CEP57, CEP70, CEP76, CEP78, CEP85, CEP85L, CEP89, CEP95, CEP97, CETN3, CHCHD3, CHMP4B, CHST13, CIBAR1, CKAP4, CLASP1, CLASP2, CNTRL, COPS4, COX5A, CPAP, CPS1, CSNK1D, CSNK1E, CSPP1, CUL1, CUL3, DCTN1, DCTN2, DCTN3, DCTN4, DCTN5, DCTN6, DEPDC1, DGKD, DNAJC13, DYNC1H1, DYNC1I2, DYNC1LI1, DYNC1LI2, DYNLL2, DYNLRB1, DYNLT1, DZIP1, EDC4, EIF4A1, EIF4G2, EPB41, ETFA, EXOC7, FAM184A, FBXO45, FCHSD1, FKBP15, FUT7, FXR1, GCC1, HADHA, HADHB, HAUS1, HAUS2, HAUS3, HAUS6, HAUS8, HERC2, HMMR, HOOK3, HSD17B12, HSD17B4, HSPA2, HSPA8, IFT20, IFT74, ILF2, ILK, IMMT, IQGAP3, IQSEC1, KCTD20, KEAP1, KIAA0586, KIAA0753, KIAA1328, KIF14, KIF18A, KIF2C, KIF7, KPNA2, KPNB1, LACTB, LARP1, LMNB2, LRRCC1, LRRFIP2, MAD1L1, MAP2, MAPK6, MARCHF7, MBIP, MCRS1, MGST3, MIB1, MMP9, MPHOSPH9, MRPL41, MTHFD1L, MYCBP2, MYH10, MYL6, MZT1, NAP1L1, NDC80, NDE1, NEK2, NIN, NPHP1, NPHP4, NPM1, NPM3, NUF2, NUMA1, OFD1, P4HA1, PAFAH1B1, PCM1, PCNT, PDE4DIP, PDIA6, PFKP, PGAM5, PIBF1, PLK1, PLK4, PNKD, POC1A, POC1B, POC5, PPFIBP1, PPP2R1A, PPP2R3C, PRC1, PRDX1, PRDX3, PRKACB, PRKAR2A, PSMC3, PSMC5, PSMD11, PSMD13, PSMD2, PSMD3, PSMD4, PSMD6, RACGAP1, RAE1, RASAL3, RBBP8NL, RBM14, RBX1, RCN2, RPGRIP1L, RPL10A, RPL13, RPL23A, RPL27A, RPL30, RPL31, RPL5, RPN2, RPS11, RPS12, RPS26, RPS28, RPS8, RSU1, SACK1D, SAV1, SAXO6, SDCCAG8, SETDB1, SLC25A13, SLMAP, SNAP29, SPICE1, SPRYD3, SSBP1, SSNA1, SSX2IP, STK3, STK4, STRN3, STX8, SYNCRIP, TBC1D15, TBC1D31, TBCCD1, TBL3, TEDC1, TIMM10, TIMM10B, TIMM9, TPGS1, TPX2, TRAF3IP3, TRAFD1, TRIM37, TRMT10C, TTC8, TTLL5, TUBA4B, TUBB3, TUBD1, TUBE1, TUBGCP2, TUBGCP3, TUBGCP4, UBA52, UBC, UXS1, VAMP3, VCP, VTI1B, WDR37, WDR47, WDR90, WRAP73, YEATS2, YME1L1, YWHAB, YWHAE, YWHAH, YWHAQ, YWHAZ, ZBTB21, ZBTB48

Column: EMBJ-38-e101082-s003.xlsx-CS-CEP152-Protein_symbol
Caption: CS‐WT, CS‐STIL and CS‐CEP152 proteomes hereafter where CS stands for centriolar satellite; Fig 2C, **Table EV1**  Table EV1  Click here for additional data file
Genes (222): ACAD11, ACTR10, ACTR1A, ADNP, AGK, AIFM1, AKAP9, ALMS1, ARFGAP2, ASPM, ATP5F1B, ATP5F1C, BBS2, BBS4, BBS7, BBS9, BCLAF3, BDH1, BICD2, BTBD1, CAPZA1, CAPZA2, CAPZB, CBY1, CCDC14, CCDC18, CCDC6, CCDC61, CCDC66, CCDC77, CCDC92, CCNDBP1, CCP110, CCT4, CDK1, CDK5RAP2, CENPE, CENPF, CEP120, CEP128, CEP131, CEP135, CEP162, CEP170, CEP192, CEP20, CEP250, CEP290, CEP43, CEP57, CEP63, CEP70, CEP76, CEP78, CEP85L, CEP95, CEP97, CETN1, CETN2, CHMP4B, CLASP1, CLASP2, CNTRL, CPAP, CSNK1D, CSNK2A1, CUL3, CYLD, DCTN1, DCTN2, DCTN3, DCTN4, DEPDC1, DGKD, DNAJB6, DNAJC13, DOK3, DYNC1H1, DYNC1I2, DYNC1LI1, DYNC1LI2, DZIP1, EDC4, EEF1B2, EIF4A2, EXOC7, EXOC8, FCHSD1, FKBP15, FLII, GCC1, HADHA, HAUS1, HAUS2, HAUS6, HAUS8, HERC2, HMMR, HOOK1, HOOK3, HSPA1A, HSPA5, HSPA8, HYCC1, IFFO2, IFT74, ILF2, ILK, IMMT, KIAA1328, KIF14, KIF18A, KIF2C, KLHL7, KTN1, LACTB, LMNB2, LRRC45, LRRCC1, MAP2, MAP7D1, MAPK6, MAPRE1, MIB1, MYCBP2, MYH10, MYH9, N4BP3, NAP1L1, NDC80, NEK2, NPHP1, NPM1, NUF2, ODF2, OFD1, P4HA1, P4HB, PAFAH1B1, PCM1, PCNT, PEX5, PFKP, PGAM5, PIBF1, PIP4K2A, PLK1, POC1A, POC1B, PPP2CA, PPP2R3B, PPP2R3C, PRC1, PRKACB, PRKAR2A, PSMC1, PSMC3, PSMD12, PSMD4, PTPN14, RACGAP1, RACK1, RAE1, RBM14, RPL13, RPL5, RPL7, RPL7A, RPLP0, RPS13, RPS15, SACK1D, SAXO6, SDCCAG8, SERBP1, SETDB1, SKP1, SLMAP, SPICE1, SPRYD3, SRSF1, SRSF7, SSBP1, SSX2IP, STK3, STK4, STRN3, STX8, TBC1D31, TBCCD1, TCF12, TPGS1, TPX2, TRIM37, TRIM41, TTC8, TTLL5, TUBA3E, TUBA4B, TUBD1, TUBE1, TUBG1, TUBGCP2, TUBGCP3, TUBGCP4, UBA52, UBAP2L, UBB, USP9X, UTP15, VTI1B, WDR37, WDR47, YEATS2, YME1L1, YWHAB, YWHAE, YWHAH, YWHAZ, ZBTB21, ZBTB34, ZBTB48

Column: EMBJ-38-e101082-s003.xlsx-CS-CEP152-Hs_orthologue
Caption: CS‐WT, CS‐STIL and CS‐CEP152 proteomes hereafter where CS stands for centriolar satellite; Fig 2C, **Table EV1**  Table EV1  Click here for additional data file
Genes (229): ACAD11, ACAP1, ACOT8, ACTR10, ACTR1A, ADNP, AGK, AHI1, AIFM1, AKAP9, AKNA, ALMS1, ARFGAP2, ASPM, ATP5F1C, BBS2, BBS4, BBS7, BBS9, BCLAF3, BDH1, BICD2, BTBD1, C1QBP, C2CD3, CAPZA1, CAPZA2, CAPZB, CBY1, CCDC14, CCDC15, CCDC18, CCDC6, CCDC61, CCDC66, CCDC77, CCDC92, CCNDBP1, CCP110, CCT4, CDK1, CDK5RAP2, CENPE, CENPF, CEP120, CEP128, CEP131, CEP135, CEP15, CEP162, CEP170, CEP192, CEP20, CEP250, CEP290, CEP350, CEP43, CEP57, CEP70, CEP76, CEP78, CEP85L, CEP89, CEP95, CEP97, CETN3, CHMP4B, CIBAR1, CLASP1, CLASP2, CNTRL, CPAP, CSNK1D, CSPP1, CUL3, CYLD, DACT2, DCTN1, DCTN2, DCTN3, DCTN4, DEPDC1, DGKD, DNAJC13, DYNC1H1, DYNC1I2, DYNC1LI1, DYNC1LI2, DZIP1, EDC4, EEF1B2, EEF1D, EIF4A1, EXOC7, FCHSD1, FKBP15, FLII, GCC1, HADHA, HADHB, HAUS1, HAUS2, HAUS3, HAUS6, HAUS8, HERC2, HMMR, HOOK3, HSPA2, HSPA5, HSPA8, HYCC1, IFT74, ILF2, ILK, IMMT, KIAA0586, KIAA0753, KIAA1328, KIF14, KIF18A, KIF2C, KIF7, LACTB, LRRCC1, MAP2, MAP7D1, MAPK6, MIB1, MPHOSPH9, MYCBP2, MYH10, NAP1L1, NDC80, NEK2, NIN, NPHP1, NPHP4, NPM1, NUF2, ODF2, OFD1, P4HA1, PAFAH1B1, PCM1, PCNT, PDE4DIP, PFKP, PGAM5, PIBF1, PLK1, PNKD, POC1A, POC1B, POC5, PPP1CA, PPP2CA, PPP2R3B, PPP2R3C, PRC1, PRDX3, PRKACB, PRKAR2A, PSMC3, PSMD12, PSMD4, PTPN14, RACGAP1, RACK1, RAE1, RBM14, RPL13, RPL5, RPL7, RPL7A, RPLP0, RPS13, SACK1D, SAV1, SAXO6, SDCCAG8, SERBP1, SETDB1, SLMAP, SPICE1, SPRYD3, SRSF7, SSBP1, SSX2IP, STK3, STK4, STRN3, STX8, TBC1D31, TBCCD1, TCF12, TEDC1, TPGS1, TPX2, TRAF3IP3, TRIM37, TTC8, TTLL5, TUBA4B, TUBA8, TUBB3, TUBD1, TUBE1, TUBGCP2, TUBGCP3, TUBGCP4, UBA52, UBAP2L, UBC, UTP15, VCP, VTI1B, WDR37, WDR47, WDR90, YEATS2, YME1L1, YWHAB, YWHAE, YWHAH, YWHAZ, ZBTB21, ZBTB34, ZBTB48
